Paper: PMC12652555
Source: Rummagene, which extracts columns of genes from supplementary tables. Genes are given as human symbols even where the study used another organism, and not in the table's order.

Column: genes-16-01271.nxml-Table_2-Gene
Genes (6): PLA2G4C PTGES2 PLA2G7 PLA2G4A PTGER4 PLA2G6
